Paper: PMC6053685
Source: Rummagene, which extracts columns of genes from supplementary tables. Genes are given as human symbols even where the study used another organism, and not in the table's order.

Column: v1.xml-Table_1-Gene_Symbol
Genes (46): APOD, BMP2, C1R, CCNB1, CLDN4, CNR1, CNR2, CYP2C9, DKK1, DPP4, EDNRB, EGFR, ERBB2, ERBB4, ESR1, GADD45A, GPX3, HABP2, HAND2, HBEGF, HOXA10, HOXA11, ID4, IHH, KLF5, LIF, LMOD1, LPAR3, MAOA, MAP3K5, MMP2, MMP9, MSX1, MSX2, MTNR1A, MUC1, OLFM1, PAEP, PGR, PLA2G4A, PPARD, PPARG, PTGS2, SERPING1, SPP1, TGFB1
